Paper: PMC8202010 (part 2 of 2)
Source: Rummagene, which extracts columns of genes from supplementary tables. Genes are given as human symbols even where the study used another organism, and not in the table's order.

Column: Table_1.xlsx-HT-29_oxyquinoline-Gene
Caption: within each cell line, with a notably weaker effect of oxyquinoline (Figure 1 and **Supplementary Table 1**)  The results of differential gene expression analysis  Click here for additional data file
Genes (1483): AADAC, AAK1, AARS1, AASDHPPT, ABCA7, ABCC4, ABHD12, ABHD2, ABHD3, ABHD4, ABLIM3, ABTB1, ACADM, ACAT2, ACSL1, ACSS2, ACTG1, ACTN1, ADAM17, ADAM19, ADAM8, ADAMTS6, ADAR, ADGRG6, ADM, ADNP, AGAP1, AGL, AGMAT, AHCYL1, AHCYL2, AHDC1, AHR, AIRIM, AJUBA, AKNA, AKR1B10, AKR1C1, AKR1C3, AKR7A3, ALAS1, ALCAM, ALDH1A1, ALDH3A2, ALDH7A1, ALDOC, ALG8, ALKBH8, ALS2, ALS2CL, AMFR, AMOTL2, ANAPC4, ANAPC7, ANGEL2, ANKEF1, ANKRD22, ANO9, ANXA13, ANXA2, AP2A1, AP5B1, APLP2, APOBEC3B, APOH, APOL1, APOL2, APOL6, AQP3, AQP5, ARAP1, ARAP2, ARF1, ARFGAP1, ARFGAP3, ARG2, ARHGAP11A, ARHGAP23, ARHGAP27, ARHGAP29, ARHGEF10L, ARHGEF18, ARHGEF28, ARHGEF3, ARL14, ARMCX3, ARPIN, ARSJ, ASNS, ASPH, ASPM, ASS1, ATF7IP, ATG2A, ATG4A, ATIC, ATOSB, ATP13A2, ATP2A3, ATP2B4, ATP2C2, ATP6V0B, ATP6V0D1, ATP6V0E1, ATP6V1D, ATP6V1E1, ATPSCKMT, AURKA, AXIN2, B2M, B3GNT5, B4GALT5, BAHD1, BAIAP2L1, BAIAP3, BAK1, BAZ2A, BCAS1, BCAS2, BCL2L1, BCL3, BCL6, BCL9L, BCLAF1, BHLHE40, BHLHE41, BICDL1, BIRC3, BIRC5, BLOC1S3, BLVRB, BMAL1, BMAL2, BMF, BMS1, BNIP3L, BOK, BORA, BRCC3, BRI3, BRIX1, BRWD3, BTBD16, BTN3A1, C17orf75, C1QBP, C1orf198, C1orf210, C2CD5, C4BPB, C5orf24, C5orf34, C5orf63, C6orf136, C9orf152, CA12, CA2, CA9, CACNB3, CALB2, CALM2, CALR, CALU, CAPG, CAPN10, CAPN12, CAPN2, CAPN5, CAPN8, CARD19, CARD9, CASP6, CAST, CBFA2T2, CCDC125, CCDC137, CCDC198, CCDC34, CCDC9, CCDC9B, CCNB1, CCNB2, CCND1, CCNJ, CCNO, CCP110, CCSER2, CD55, CD58, CD59, CD82, CD9, CDA, CDC20, CDC27, CDC42BPB, CDC42EP1, CDCA7, CDCA8, CDCP1, CDH17, CDHR5, CDK2AP2, CDKN1A, CDKN2A, CDKN2B, CDKN2D, CDT1, CEACAM1, CEACAM5, CEACAM6, CEACAM7, CENPE, CENPF, CENPL, CEP152, CEP55, CEP85, CFAP44, CFAP97, CFTR, CHAC1, CHAMP1, CHKA, CHML, CHMP6, CHP1, CHPF, CHPT1, CIB1, CIC, CIP2A, CKAP2L, CKAP4, CLCN6, CLCN7, CLDN1, CLDN12, CLDN2, CLDN9, CLEC3A, CLGN, CLIP2, CLK1, CLK3, CLRN3, CMTM3, CNTRL, COA7, COL16A1, COL17A1, COL27A1, COL9A3, COQ10B, COQ2, COQ3, COXFA4L2, CPEB4, CPSF6, CRABP2, CRB3, CREB3L2, CREBRF, CRELD2, CRIP2, CRY1, CRY2, CSTB, CSTF2, CTDSPL, CTSB, CTSD, CTSL, CXCL10, CXCL8, CXCR4, CYP1B1, CYP3A5, CYSTM1, CYTH1, DAPP1, DARS2, DDC, DDIT3, DDR1, DDRGK1, DDX1, DDX10, DDX52, DDX60, DDX60L, DECR1, DENND3, DENND4C, DENND5A, DENR, DEPDC1, DEPTOR, DGCR8, DGKD, DGKE, DHCR7, DHFR, DHX37, DHX58, DHX9, DIS3L, DKC1, DLAT, DLGAP5, DNAJB2, DNAJB9, DNAJC12, DNAJC22, DNAJC3, DNASE1L1, DNM1, DNM2, DNPH1, DOCK6, DPH5, DPP9, DPY19L1, DSTN, DTX3L, DUSP12, DUSP3, DUSP5, DUSP6, DVL2, DYNLL1, DZIP3, E2F8, EAF2, EBNA1BP2, EBP, ECE1, ECM1, ECT2, EDEM1, EDN1, EEF1A2, EEIG1, EFHD2, EFNB2, EGLN2, EGR1, EIF2AK2, EIF3J, EIF5, ELMO3, ELOVL1, ELOVL7, EML2, EMSY, ENC1, ENO2, EPAS1, EPB41, EPC2, EPHA2, EPHB3, ERG28, ERI2, ERLEC1, ERN2, ERO1A, ERP44, ERRFI1, ETNK1, ETS1, EXTL2, EZH1, F2R, F2RL1, F5, FA2H, FADS3, FAM114A1, FAM131A, FAM13B, FAM162A, FAM193B, FAM219A, FAM3A, FAM3C, FAM50A, FARSB, FASN, FASTKD2, FBP1, FBXL12, FBXL3, FBXO46, FBXW7, FDFT1, FDPS, FDX1, FEM1C, FERRY3, FFAR4, FGD6, FICD, FILIP1L, FKBP14, FLYWCH1, FNDC3A, FNIP1, FNIP2, FOS, FOXA1, FOXA3, FOXQ1, FRAS1, FRMD5, FRRS1, FRY, FSAF1, FTH1, FTL, FUS, FUT4, FXYD5, G0S2, G6PD, GAB2, GABARAPL1, GABRP, GALE, GALK2, GAN, GAPDH, GATA2, GBP2, GCLC, GCLM, GDF15, GDI1, GEMIN5, GEN1, GFUS, GGT7, GJC2, GLA, GLRX, GMPPA, GNA15, GNPDA1, GNPNAT1, GOLGA2, GOLGA3, GOLGA4, GOLT1A, GPAT3, GPATCH4, GPC1, GPD1, GPI, GPR137, GPR137B, GPRC5A, GPRC5C, GPX2, GPX3, GPX8, GRB7, GREP1, GRHL1, GRIN2D, GRINA, GRK5, GSDMB, GSN, GSR, GSTO2, GTF2A1, GTF2H3, GTF3C6, GTPBP1, GUCD1, H1-10, H1-2, H2AC6, H2AZ2, H2BC21, H2BC4, H2BC5, HBEGF, HBP1, HCAR1, HCN3, HDAC5, HDLBP, HEATR1, HECA, HECTD1, HELLS, HELZ2, HEMK2, HENMT1, HERPUD1, HES1, HES6, HGH1, HIBCH, HID1, HK1, HK2, HKDC1, HLA-A, HLA-B, HLA-C, HLA-E, HMGA1, HMGB1, HMGB2, HMGB3, HMGCR, HMGCS1, HMGCS2, HMGN3, HMGXB3, HMMR, HMOX1, HNF4G, HNMT, HNRNPM, HNRNPU, HOXA10, HOXB8, HPCAL1, HPGD, HPS3, HPS4, HS3ST1, HSD17B12, HSD17B7, HSF2, HSF4, HSH2D, HSP90B1, HSPA13, HSPA5, HYAL3, HYLS1, HYOU1, IBTK, ICAM1, ID1, ID2, IDI1, IFI27, IFI27L1, IFI35, IFI44, IFI6, IFIH1, IFIT1, IFIT2, IFIT3, IFIT5, IFITM1, IFNGR2, IFRD1, IFT122, IFT46, IFT56, IFT74, IFT81, IFT88, IGF1R, IGFBP6, IGFL4, IGIP, IGSF3, IGSF8, IHH, IL1RN, IL20RB, IL32, IL6R, ILRUN, INSIG1, INSR, IQGAP2, IRAK2, IRF1, IRF2, IRF5, IRF7, IRF9, IRGQ, IRS1, IRS2, ISG15, ISG20, ISL1, ITFG2, ITGA2, ITGAV, ITGB1, ITGB4, ITGB6, ITPKA, ITPR2, ITPR3, IVD, JADE1, JAG1, JAK1, JDP2, JMJD6, JMY, JUN, KCNC3, KCNE3, KCNK1, KCTD7, KIF11, KIF12, KIF14, KIF15, KIF16B, KIF18A, KIF20B, KIF21B, KIF4A, KIFC2, KITLG, KLF10, KLF3, KLHL21, KLHL24, KLK10, KLK11, KLK6, KMT5C, KNSTRN, KRCC1, KREMEN1, KRR1, KRT19, KRT20, LACC1, LACTB, LACTB2, LAMA3, LAMB3, LAMC1, LAMC2, LAMP2, LAMP3, LAMTOR5, LANCL1, LANCL2, LAP3, LARP7, LCN2, LDAF1, LDHA, LDLR, LEMD2, LEO1, LGALS9, LHFPL2, LIF, LIMK1, LIPE, LIPG, LIPH, LIPT2, LMAN1, LMBR1L, LMNB1, LMO4, LMTK3, LPCAT4, LPIN1, LRATD2, LRIG1, LRP1, LRP10, LRP8, LRRC31, LRRC40, LRRCC1, LRSAM1, LSMEM1, LSS, LTO1, LTV1, LXN, LY6E, LYAR, LYPLAL1, LZTS3, MADD, MAFF, MAFG, MAGT1, MAN1A1, MANF, MAOA, MAP1S, MAP2K2, MAP3K2, MAP3K3, MAP3K9, MAPK6, MAPK8IP3, MAPRE3, MARK4, MAT2A, MAX, MBNL3, MCCC2, MCL1, ME1, MECOM, MEIS2, METTL1, MEX3A, MFGE8, MGAT4B, MGST3, MICA, MICALL1, MICALL2, MIPEP, MKNK1, MKNK2, MLPH, MMP7, MNMIP1, MOB3C, MORF4L2, MOSPD2, MRGBP, MRNIP, MROH1, MRPL1, MRPL15, MRPL20, MRPL3, MRPL55, MRPS17, MRTO4, MSANTD3, MSMO1, MSN, MT-CO3, MT-ND3, MT-ND5, MT1E, MT2A, MTBP, MTHFD1, MTHFR, MTMR11, MTMR4, MTRES1, MTRR, MTSS1, MUC13, MVD, MVK, MVP, MX1, MYB, MYC, MYDGF, MYH14, MYO15B, MYO18A, MYO5B, MYO5C, MYO7B, MYORG, NAA80, NAGK, NAGLU, NAIF1, NAMPT, NARF, NAT10, NBEAL2, NBL1, NCOA3, NCOA5, NCR3LG1, NCS1, NDC1, NDC80, NDRG1, NDUFA5, NDUFC2, NECTIN3, NECTIN4, NEK2, NET1, NEU1, NFE2L1, NFKB2, NFKBIA, NFKBIB, NFKBIE, NFYB, NFYC, NHSL1, NHSL3, NIFK, NINJ1, NIP7, NIPA1, NIPAL1, NIT1, NLN, NME1, NMUR2, NNMT, NOC3L, NOL11, NOLC1, NOP16, NOP56, NOP58, NOSTRIN, NOX1, NPC1, NPC2, NPDC1, NR1D1, NR1H2, NSD1, NSDHL, NSUN2, NT5C3A, NUCB2, NUP35, NUP54, NUPR1, NXPH4, OAS1, OAS2, OAS3, OASL, OCIAD2, ODC1, OGFOD1, OGFR, OIP5, OPTN, ORC1, ORC5, OSBPL2, OSER1, OSGIN1, OSTC, OSTM1, OTUD3, OTULINL, P4HA1, P4HA2, P4HB, PAICS, PAK1IP1, PANK3, PANK4, PAPSS2, PAQR4, PARD3, PARP1, PARP10, PARP12, PARP14, PARP9, PARPBP, PARVA, PATL1, PCCA, PCED1B, PCGF5, PCYT2, PDCD11, PDIA4, PDIA5, PDLIM7, PDP2, PDSS1, PDZK1, PEA15, PEDS1, PELO, PER1, PER2, PERP, PFKFB2, PFKL, PFKP, PGAP6, PGD, PGK1, PGM1, PGM3, PHC3, PHF1, PHF13, PHF14, PHF19, PHF20L1, PHF21A, PHGR1, PHKA1, PHLDA3, PHTF1, PI3, PI4K2A, PIF1, PIGW, PIK3R1, PIM1, PIM2, PIM3, PIP4K2A, PIP4P1, PIR, PITPNM1, PITX1, PJA2, PKDCC, PKIB, PKM, PKN1, PKP2, PKP3, PLAG1, PLAUR, PLBD1, PLD1, PLD3, PLEKHA1, PLEKHA4, PLEKHA8, PLEKHG6, PLEKHH3, PLEKHM1, PLIN3, PLIN4, PLK1, PLK2, PLP2, PLSCR1, PLXNA3, PML, PMPCA, PNO1, PNPLA6, PNPLA8, PNRC1, POF1B, POFUT1, POFUT2, POGLUT1, POLD1, POLD4, POLE3, POLM, POLR1A, POLR1B, POLR1F, POLR3B, POLR3C, POP1, POR, POU2AF3, PPARA, PPFIBP2, PPIL1, PPM1H, PPP1R11, PPP1R13L, PPP1R18, PPP2R5B, PRDM10, PREB, PRICKLE3, PRKCA, PRKD2, PRKDC, PRMT5, PROCR, PROM1, PROX1, PRR11, PRR15, PRR5L, PRRG4, PRSS22, PRSS23, PRSS3, PRSS8, PRTFDC1, PSAP, PSMB10, PSMB8, PSMD5, PSME4, PSPC1, PSPH, PTGR1, PTGR3, PTGS2, PTP4A3, PTPN13, PTPN23, PTPN3, PTPRB, PTPRH, PTPRJ, PUM3, PUS7, PYROXD1, QPCT, QPCTL, QPRT, QSOX1, QTRT2, RAB11FIP4, RAB11FIP5, RAB17, RAB22A, RAB29, RAB32, RAB40B, RAB5B, RABAC1, RAC2, RAD54L, RAD9A, RAET1L, RANBP1, RANBP6, RARRES1, RASD1, RASGRF2, RASL11A, RASSF6, RBCK1, RBM12, RBM15, RBM3, RBM33, RBM4B, RDH10, RDH11, REG4, RELB, REN, RESF1, RFXAP, RGCC, RGS16, RGS2, RHBDF1, RHBDF2, RHOC, RHOG, RHOQ, RIGI, RILP, RIOK1, RIOX2, RIPK3, RIPOR1, RIT1, RLIM, RND1, RNF11, RNF114, RNF169, RNF181, RNF187, RNF19B, RNF213, RNF24, ROCK2, ROR1, RPN1, RRAGC, RRAS, RRN3, RTN2, RTN4R, RUVBL1, RWDD2A, S100A11, S100A14, S100A16, S100A2, S100A6, SACK1D, SAMD9, SAPCD2, SAT1, SAT2, SBF1, SBNO2, SBSPON, SC5D, SCD, SCYL3, SDAD1, SDC4, SDCBP, SDCBP2, SDF2L1, SDHAF3, SDR16C5, SEC14L1, SEC23A, SEC24A, SEC24C, SEC24D, SEC61A1, SEC61B, SEC61G, SEL1L, SEL1L3, SELENOK, SEMA3B, SEMA4B, SEPHS1, SERINC2, SERP1, SERPINA1, SERPINE2, SERTAD2, SESN1, SEZ6L2, SF3A3, SFN, SFPQ, SFTA2, SFXN3, SGK2, SGO2, SGPP2, SH2D4A, SH3BGRL, SH3BGRL3, SH3GLB2, SH3RF1, SHFL, SHH, SHROOM4, SIAE, SIPA1, SIPA1L2, SIRT2, SKA1, SKA2, SKA3, SKP2, SLC11A2, SLC12A2, SLC12A7, SLC16A3, SLC16A4, SLC17A5, SLC17A9, SLC20A1, SLC22A3, SLC25A1, SLC25A22, SLC25A25, SLC25A28, SLC25A29, SLC25A37, SLC26A6, SLC28A3, SLC29A4, SLC35A1, SLC41A1, SLC43A1, SLC44A3, SLC44A5, SLC45A4, SLC50A1, SLC66A1, SLC67A1, SLC6A6, SLC6A8, SLC7A11, SLC7A7, SLCO4A1, SLFN5, SLITRK6, SMAD3, SMC4, SMCR8, SMIM10L1, SMIM14, SMIM29, SMPD3, SND1, SNRPD1, SNRPD3, SNX18, SOD2, SOX4, SP100, SPAG1, SPAG4, SPAG9, SPDL1, SPINT1, SPIRE1, SPNS2, SPRING1, SPRY1, SPRY2, SPRY4, SPSB1, SPTSSA, SQLE, SQOR, SQSTM1, SRPRA, SRRM1, SRSF1, SRSF3, SRSF4, SRSF6, SRSF8, SSB, SSH2, SSR1, SSR3, ST3GAL4, ST6GALNAC4, STAG1, STAMBPL1, STAP2, STARD4, STAT1, STAT2, STING1, STK38L, STN1, STX19, STX1A, STX4, STX5, SULT2B1, SURF4, SYK, SYNCRIP, SYT13, SYT7, SYT8, SYTL2, SYVN1, TADA2A, TAF1A, TAGLN2, TAP1, TAP2, TAPBP, TBC1D17, TBC1D2, TBC1D20, TCIRG1, TCP11L2, TEAD2, TEF, TESC, TESK1, TFAM, TFE3, TFF1, TGFB1, TGFBI, TGM2, THEM4, THNSL1, TICAM1, TIMCC, TIMM10, TIMP1, TIMP2, TINAGL1, TIPARP, TIPIN, TJP3, TKT, TLCD2, TMBIM1, TMED9, TMEM125, TMEM139, TMEM184B, TMEM209, TMEM214, TMEM259, TMEM268, TMEM38B, TMEM41B, TMEM45B, TMEM53, TMEM54, TMEM65, TMPO, TMPRSS4, TNFAIP2, TNFRSF10D, TNFRSF12A, TNFRSF14, TNFSF10, TNFSF15, TNIP1, TNNT1, TNS2, TNS4, TOE1, TOLLIP, TOM1, TOMM40, TP53INP1, TP53INP2, TPPP3, TPX2, TRABD, TRAFD1, TRAK2, TRAPPC12, TRIB1, TRIM21, TRIM25, TRIM3, TRIM31, TRIM5, TRIM56, TRIM66, TRIP6, TRMO, TRMT6, TRUB1, TSC1, TSC22D1, TSEN15, TSKU, TSLIG3B, TSN, TSPAN12, TSPAN5, TTBK2, TTC39A, TTPAL, TUBA1B, TUBB4B, TUBG2, TUBGCP5, TULP3, TWNK, TXN, TXNL4B, TXNRD1, TYW3, UAP1L1, UBC, UBE2C, UBE2E3, UBE2L6, UBE2Q2, UBP1, UBR4, UBTD1, UBTF, UBXN6, UFD1, UGCG, UGDH, UGT1A10, ULBP2, UMPS, UNC119, UNC5B, UNG, UPF3B, UPK3B, UPP1, URB2, USP1, USP18, USP32, USP40, UTP14A, UTP20, UTP23, UTP25, UTP4, UTP6, UVSSA, UXS1, VAT1, VCP, VDR, VEGFA, VEGFB, VIL1, VPS13C, VPS18, VPS36, VSIG10L, VWA2, VWA7, VWA8, WARS1, WBP2, WBP4, WDCP, WDR12, WDR3, WDR35, WDR36, WDR4, WDR43, WDTC1, WFS1, WHAMM, WIPI1, WLS, WNK4, WNT7B, XAB2, XPA, YAE1, YOD1, YPEL3, YPEL5, ZBED3, ZBTB35, ZBTB38, ZBTB43, ZBTB5, ZC3H4, ZC3HAV1, ZDHHC18, ZFAND2A, ZFAND3, ZHX2, ZMPSTE24, ZNF143, ZNF146, ZNF165, ZNF180, ZNF185, ZNF195, ZNF239, ZNF292, ZNF326, ZNF33B, ZNF449, ZNF512, ZNF516, ZNF518A, ZNF544, ZNF551, ZNF552, ZNF579, ZNF587B, ZNF594, ZNF614, ZNF711, ZNF780B, ZNF83, ZNF841, ZNF888, ZNFX1, ZNHIT6, ZSWIM6, ZSWIM8, ZWINT
